Paper: PMC3318437
Gene lists read by software from the paper's tables and supplementary files (Rummagene). Names were converted to human gene symbols, whatever the organism studied; row order is not kept.

Column: evs013.nxml--Gene_Symbol
Caption: Schwartz et al. 2010; Wall et al. 2011. Our transcript identification analysis positively identified 12,070,54**3**  A Selection of Significantly Downregulated Genes in the Pregnant Chalcides ocellatus Uterus as Inferred by the MARS Differential Gene Expression Analysis of TMM Transformed Transcript CountsACTA2AHNAKBTF3C3CALD1CD74CDH13CDH5CNN1COL12A1CXCL14DCNDDX50DESEFEMP1ESR1GAS1GPIGPR124HMGB1HSP90AB1IFITM3IGFBP5LGR5MEIS1MHCIAMHCIIAMHCIIBMYH11PCLP1PDLIM4PGRPTGISRPL10ARPL14RPL17RPL18ARPL19RPL27ARPL32RPL37RPL4RPLP2RPS13RPS2RPS23RPS7RPS8RPS9SLC6A6SLIT2SOX7TNS3TPBG
Genes (50): RPL27A, RPS23, BTF3, AHNAK, GAS1, PGR, CDH13, RPS8, RPL17, RPL19, ACTA2, EFEMP1, RPL18A, HSP90AB1, LGR5, SOX7, RPS9, CXCL14, RPS2, TNS3, HMGB1, RPS7, CNN1, PTGIS, GPI, ESR1, DES, MYH11, RPL37, RPL14, RPS13, COL12A1, SLIT2, IGFBP5, TPBG, RPLP2, SLC6A6, RPL10A, MEIS1, IFITM3, CALD1, C3, DCN, DDX50, CD74, CDH5, RPL32, PDLIM4, RPL4, ADGRA2
